Paper: PMC8172936
Gene lists read by software from the paper's tables and supplementary files (Rummagene). Names were converted to human gene symbols, whatever the organism studied; row order is not kept.

Column: 41525_2021_203_MOESM8_ESM.xlsx-Sheet1-Gene_s
Caption: Of the 450 AR diseases analyzed, 101 (22.4%) were limited to specific populations and 1**7**  Supplementary Data 7
Genes (99): DYM PDP1 IRX5 HSPA9 CHSY1 UQCRQ HGD ATPAF2 GAN RIPK4 MYMK USB1 UQCC2 GM2A TXNL4A CLMP GPC6 CYP11B1 BMPR1B NDUFA6 NDUFA10 PHKG2 NECTIN1 ANTXR1 NPPA MITF TRH ABHD5 TIMMDC1 CTSK EMG1 THOC6 TALDO1 LYRM7 NDUFA11 CTNS SC5D MGP ATP5F1E HAMP SLURP1 DLAT ANAPC1 TAF6 AGK DGUOK SAR1B KIFBP NDUFAF2 GLUL SOST SRD5A3 HMX1 AMACR SELENBP1 SERPINF2 SPG21 SLC46A1 RNF168 DHODH FAR1 RLBP1 SNAP29 MEFV EIF4A3 PIGL G6PC3 ALDH3A2 PRG4 L2HGDH CPN1 DCAF17 AP1S1 ASPH OTULIN COX4I2 CDK10 NDUFAF4 SLC25A20 BAAT FIBP BANF1 NDUFAF8 LEP UQCRFS1 TMCO1 SERPINB7 CYC1 ZNHIT3 TCN2 ATP5MK KCNJ10 PGAM2 ATP5F1D PSAP CNNM4 ETHE1 UQCRB LRMDA

Column: 41525_2021_203_MOESM6_ESM.xlsx-case_all-Unnamed_1; 41525_2021_203_MOESM6_ESM.xlsx-case_non_cancer-Unnamed_1; 41525_2021_203_MOESM6_ESM.xlsx-case_non_neuro-Unnamed_1
Caption: and of the employed computational algorithms. To this end, we used a set of 8**5**  Supplementary Data 5
Genes (17): ABCC6 BANF1 LYRM7 TXNL4A TRH NDUFAF8 CYP21A2 LEP SI ABCA4 CFTR NDUFA11 SERPINA1 BTD FAR1 EIF4A3 HFE

Column: 41525_2021_203_MOESM3_ESM.xlsx-Table_S2-Gene; 41525_2021_203_MOESM2_ESM.xlsx-Table_S1-Gene
Caption: Across 508 genes associated with 450 AR diseases, we identified a total of 574,5**2**  Supplementary Data 2
Genes (506): UQCRB NDUFS6 EVC2 PDHX SERPINF2 FERMT1 EML1 LARP7 EFL1 PANK2 BMPR1B UQCC2 ETFDH FREM1 TIMMDC1 ASPA COX4I2 VPS13B NPC1 ACY1 NDUFS8 EPG5 POLG2 ANO6 ITGA2B SERPINB7 HTT NPPA HPD ACAD9 NDUFA10 ANAPC1 LEP KCNJ10 AGA DIS3L2 MKKS GALC COG6 CLMP SLC10A2 ANTXR2 COL4A4 SMARCAL1 FH AMACR GPNMB NRXN1 SLC52A2 SDHA HBB FIG4 CTNS ASS1 G6PC3 COX6A2 RSPO4 IVD SLC25A13 TBC1D24 TMCO1 RAG2 BCS1L CPT1A MTTP SC5D ASL LHCGR TFR2 POLE UQCRC2 HMGCL ACADM SUGCT SMG9 AFP NEU1 LRMDA FDXR ALMS1 TELO2 SLC2A2 FRAS1 ETFA F10 BCKDHB MTFMT LYST ROR2 MOCOS TBX19 HEXA SDHAF1 LBR SPINK5 DCHS1 L2HGDH SRD5A3 DPYS IHH GALE SKIC3 COL27A1 LONP1 NDUFS1 NBN ACAT1 SELENBP1 HOGA1 SBDS HADH LIFR H6PD ETHE1 TWNK FAM20C MTHFD1 CYP24A1 MCCC2 SLC34A1 SLC2A10 MECR MPV17 ESCO2 LDHA CTSK AASS CPN1 BMPER CENPF TH SMOC2 GYS2 ZNF469 ECM1 RPIA SLC33A1 USB1 TTC19 ATP7B COX10 CANT1 APRT PEX7 NDUFA6 SLC25A20 COL11A1 LIPA TACO1 NR2E3 TXNL4A ASAH1 CTSC EMG1 ZNHIT3 CA12 DARS1 TRH SDHD CYC1 JUP STN1 EIF4A3 HLCS ROGDI CKAP2L ANGPTL3 ASNS ITGB3 DCPS SLC37A4 AP1S1 TGDS MMADHC LTC4S PTH1R CHSY1 SLC6A19 KLKB1 PHGDH SPG21 SLC46A1 GNE PYGL DHTKD1 SH3PXD2B GPC6 FOLR1 DYM HSPG2 GBE1 GTPBP2 FGA HSPA9 THOC6 NXN BANF1 MGP HFE TBX15 UBR1 RLBP1 KCNE1 HPGD NDUFAF4 NDUFA11 SLC4A11 G6PC1 HSD11B2 SLC22A12 GRIP1 SLC52A3 PHKG2 ASPH DHCR7 NECTIN1 SLC7A7 CTSA ATP13A2 DLAT ATPAF2 ACACA GSS EIF2AK3 KCNQ1 CTC1 DCLRE1C NDUFAF6 MYH3 RRM2B RAB33B COX6B1 SLURP1 DLD UQCRQ FDFT1 USP18 DCAF17 OTULIN HADHA ABCC2 MASP2 AGK GYS1 NPR2 PCCB ADAMTS3 NDUFAF3 NDUFS3 SOST NDUFAF2 AMHR2 NDUFV2 SEC23A SLC35D1 ABCA1 POLG COA8 PKLR GAMT CNTNAP2 LRPPRC LAMB2 BTD FITM2 SI SLC6A9 PC GLDC AMT NDUFA9 LEPR ALDOA DDC FAR1 GALNT3 RAB23 ALDH4A1 SARS2 DMGDH WNT7A COX20 SLC39A4 PGAM2 PFKM LIAS UQCRFS1 CCBE1 GP1BB AGXT CDK10 CFD TK2 AGPS NDUFS4 PNPO SGO1 NDUFAF8 APOB PRSS1 FANCC WRN HEXB ETFB FIBP PIGL KIFBP SNAP29 ABCA4 SLC22A5 NAGA CTH ALG9 NDUFAF1 DGUOK SPART MANBA DHCR24 ACOX1 GORAB FUCA1 INSR GCDH GMPPA VWF PSAT1 CPS1 HYLS1 BLM NDUFAF5 ATP5MK MEFV NDUFS7 VPS13A NDUFS2 CHRNG MEGF8 ADSL NCAPG2 GP9 COL18A1 FBXL4 YY1AP1 RECQL4 MVK TREH FGG FBP1 PLOD3 PCCA PRODH PDE10A HGD SUCLA2 IRX5 BAAT SERPINA1 ELP1 PHYH LCT TBXAS1 NAGS DBT GBA1 PNPLA6 PRDM5 DHODH FOXE1 PEX5 FGB SCO1 GALK1 LYRM7 GLUL CYP27A1 FAH GM2A PLG B3GLCT SLC17A5 CFTR FREM2 ATP2A1 HAMP PDP1 WNT3 UBE3B GDF1 SLC2A9 TCN2 GNPAT MGME1 HADHB HJV MASP1 ACADS TAF6 XDH SLC26A2 FOXRED1 CYP11B1 PRG4 OCLN GALT PYGM GP1BA SLC12A3 WNT10A CYP21A2 FMO3 GPD1 ALDOB ALDH5A1 MAN2B1 SPRTN TALDO1 COL4A3 BLTP1 MYMK FAT4 AGL RIPK4 RAG1 NDUFV1 SLC25A4 RFX6 GATM RNF168 TF ATP5F1A TMEM126B CPT2 BCKDHA PET100 GRK1 LCAT ABHD5 SAR1B RAB3GAP2 SKIC2 TAT HMX1 APOA1 MCCC1 LMBR1 SFRP4 UMPS SIL1 CLDN10 COL3A1 PTPN14 NPC2 FARSB F13B RBBP8 SLC29A3 OGDH GH1 UPB1 NHLRC2 GRHPR CNNM4 PSAP TACSTD2 CBS ABAT NDUFB3 POLR3A CDH11 TYMP ABCC6 RSPO2 EVC CA5A ATP5F1E ANTXR1 ALDH3A2 NDUFB8 DSG1 HIBCH MITF TRIP11 TMEM70 ATP5F1D NUBPL NBEAL2 AMH SAG GPSM2 SUCLG1 GNMT SLC26A4 BPNT2 AAAS ACADVL PIK3C2A SCARF2 ARG1 DDX11 HMGCS2 SUOX GAN GAA MCOLN1 SMPD1 F12

Column: 41525_2021_203_MOESM4_ESM.xlsx-Table_S3-Unnamed_1
Caption: carrier frequency of pathogenic variants with the largest differences across ethnogeographic groups (Supplementary Data **3**)  Supplementary Data 3
Genes (24): SLC26A4 BTD ATP7B ASPA HADH PYGM PRODH SUGCT PDE10A FOLR1 CPT2 ALDOB SERPINA1 LTC4S SI GAA HFE GBA1 CFTR HBB SLC10A2 HEXA ACY1 SLC34A1

Column: 41525_2021_203_MOESM9_ESM.xlsx-Table_S6-Gene_s; 41525_2021_203_MOESM7_ESM.xlsx-Table_S5-Unnamed_1
Caption: fibrosis for which 23% and 10% of all disease-associated variants accounted for 70% and 7**8**  Supplementary Data 8
Genes (407): ALG9 LEP MKKS ASPA GBA1 MGP HADHB F10 SPRTN INSR TIMMDC1 SPART NBEAL2 AGK PRG4 TCN2 LCT DHCR7 NDUFA6 POLG2 NCAPG2 ATP5F1A ANO6 GLUL CFD UQCRFS1 GNE SLC17A5 PSAP NDUFAF3 MECR PHKG2 CHSY1 ABCC6 ACY1 LHCGR CTNS DHTKD1 NDUFS7 GMPPA GPD1 RSPO4 PLG RBBP8 CA12 SLC10A2 HMGCL CDK10 LONP1 BTD BANF1 NDUFS6 EPG5 SUCLA2 RNF168 HYLS1 BAAT UQCC2 AMACR NDUFAF4 SH3PXD2B HAMP HEXA BLTP1 FREM1 AGA MTFMT CPS1 F13B DLAT LEPR UQCRB CPN1 ABCC2 SPINK5 DDX11 CANT1 PYGM ASS1 HADHA NDUFA9 ELP1 SLC29A3 NDUFV1 PTH1R ANTXR1 VWF SERPINF2 HMX1 ABAT UQCRC2 CA5A LMBR1 DHCR24 IHH MTHFD1 COL27A1 ALDOA RFX6 NDUFA11 NAGA USB1 SERPINA1 PANK2 PTPN14 CNNM4 TXNL4A NDUFS2 SERPINB7 KCNJ10 FAM20C SOST VPS13B NDUFAF2 SPG21 FDFT1 HSPG2 NUBPL SLURP1 DCAF17 ASPH FARSB TBXAS1 ATP5F1D SMOC2 MASP2 GPNMB CLDN10 CYP21A2 SLC22A5 TWNK LIFR FDXR ACADS SGO1 NDUFV2 TALDO1 RIPK4 ALDH5A1 H6PD ADSL ABCA4 YY1AP1 FIG4 GBE1 CKAP2L GDF1 MPV17 PRSS1 TTC19 PNPLA6 MYH3 COX4I2 ASL B3GLCT TFR2 PYGL GSS WRN ANTXR2 CHRNG BMPR1B RAB3GAP2 FAH TRIP11 ZNHIT3 ACOX1 NDUFS4 FIBP SLC25A4 ACACA SNAP29 SARS2 LIAS NDUFAF8 NHLRC2 CFTR RRM2B SC5D ANAPC1 GNMT LRPPRC MAN2B1 DYM TBX19 DLD BCS1L BMPER SLC26A4 AASS POLR3A LBR HPGD SLC7A7 PDP1 LTC4S HGD SMARCAL1 L2HGDH RAB33B DPYS SLC12A3 EIF4A3 HADH NDUFA10 WNT7A ATP7B WNT10A FH MGME1 ACADM CTSC UMPS RECQL4 NEU1 HIBCH TH GH1 SMG9 NDUFS1 CLMP EIF2AK3 DMGDH SELENBP1 TBX15 TMCO1 SFRP4 UBR1 G6PC3 MCOLN1 SLC37A4 GALE SCARF2 KLKB1 VPS13A DCPS TBC1D24 SLC25A13 RPIA HMGCS2 NDUFB8 FUCA1 PHYH PGAM2 GALK1 NAGS CBS TF PC TMEM70 AFP ATP2A1 PIGL CENPF COG6 ACADVL ETHE1 MVK NDUFAF1 GALNT3 HSD11B2 HFE NPR2 CTSK PLOD3 FOLR1 DGUOK TMEM126B DSG1 OTULIN ARG1 PFKM MANBA NR2E3 CYP11B1 FANCC ATP13A2 DIS3L2 ATP5F1E POLG PDE10A FAR1 GAN IVD HTT CYC1 PKLR COL18A1 COL3A1 AAAS SLC25A20 GPSM2 CYP27A1 POLE NDUFS3 SLC6A19 NBN MEFV GALC CTH CDH11 GORAB FBXL4 TK2 F12 SUOX HSPA9 TACSTD2 KIFBP LYRM7 LCAT CPT2 SLC2A10 SLC4A11 NDUFB3 PNPO TGDS LARP7 FERMT1 HPD GTPBP2 TAF6 ATP5MK ASAH1 SAR1B EMG1 SUCLG1 AGL JUP PDHX DARS1 OGDH FOXE1 MITF CTSA PIK3C2A HLCS SLC33A1 TAT CPT1A RLBP1 NDUFAF6 BPNT2 GM2A ACAD9 ASNS UQCRQ GYS1 SLC6A9 LDHA BLM THOC6 SEC23A NDUFS8 IRX5 MTTP UPB1 NECTIN1 LIPA SLC2A2 ESCO2 DDC ALMS1 TELO2 HEXB UBE3B SRD5A3 LAMB2 FITM2 ECM1 AP1S1 APRT COL11A1 ROGDI ATPAF2 ALDH3A2 SIL1 ALDOB SLC39A4 GALT GPC6 HBB FBP1 SI HJV TREH MYMK TRH ACAT1 MASP1 ABHD5 NPPA G6PC1 LYST FMO3 LRMDA GAA SLC26A2 SLC46A1 DHODH TYMP FOXRED1 NDUFAF5 MMADHC SLC35D1 EML1 GYS2

Column: 41525_2021_Article_203.nxml--Causative_genes
Caption: AR disorders across seven major ethnogeographic groups, assuming a range of disease penetrance from 50–**1**  Population-specific prevalence of ten common autosomal recessive disordersPRODH, ALDH4A1HFEBTDABCA4HBBMEFVGBACYP21A2CYP24A1,SLC34A1CFTR
Genes (8): CFTR GBA1 HBB MEFV BTD CYP21A2 HFE ABCA4
